Gene lists read by software from the paper's tables and supplementary files (Rummagene). Names were converted to human gene symbols, whatever the organism studied; row order is not kept.

Genes (16): DDX10, DDX18, DDX24, DDX27, DDX31, DDX47, DDX49, DDX51, DDX52, DDX54, DDX55, DDX56, DHX15, DHX32, DHX37, EIF4A3
Column: v1.xml-Table_14_1-Humanhomolog

Paper: PMC3596880
